Paper: PMC11821356
Source: Rummagene, which extracts columns of genes from supplementary tables. Genes are given as human symbols even where the study used another organism, and not in the table's order.

Column: main.nxml-Table_6-Gene_mutation
Genes (5): ELANE, TNFRSF1A, MEFV, NLRP3, MVK
